Paper: PMC6771699
Source: Rummagene, which extracts columns of genes from supplementary tables. Genes are given as human symbols even where the study used another organism, and not in the table's order.

Column: PROS-79-1647-s001.doc-0-Gene
Caption: Supporting information  Click here for additional data file
Genes (14): ID4, SCGB3A1, S100A2, AR, WIF1, TWIST1, GSTM5, DKK3, TWIST2, CDKN1A, NELL2, NRSN2, WNT2, GAPDH

Column: PROS-79-1647-s001.doc-3-Genes_down-regulated
Caption: Supporting information  Click here for additional data file
Genes (21): UCHL1, WIF1, NELL2, MSMB, WNT2B, WNT4, SNCG, S100A2, WNT2, CSRP2, ID4, ID3, NRSN2, DKK1, WNT6, GSTM5, TWIST2, CDKN1A, SCGB3A1, ID1, TP63

Column: PROS-79-1647-s001.doc-3-Genes_up-regulated
Caption: Supporting information  Click here for additional data file
Genes (21): CYP1B1, OR51E2, NPY, GAL, ALDH3B2, ASPN, PHGR1, KLK15, PDLIM5, NPR3, PLEKHS1, CST2, BANK1, SFRP4, TFF3, SFTPA2, NUDT8, TMSB15A, ITGBL1, SHISA8, ACSM1
